Paper: PMC3869818
Source: Rummagene, which extracts columns of genes from supplementary tables. Genes are given as human symbols even where the study used another organism, and not in the table's order.

Column: pone.0083940.s001.doc-0-Reported_Genes
Caption: type 2 diabetes obtained from the GWAS catalog, were specified as the training set (**Tables S1**)  Genes identified by GWAS associated with Parkinson's disease. Genes with a genome-wide significance level of p<10−08 were included in this study.(DOC)  Click here for additional data file
Genes (16): GBA1, SCARB2, BST1, HLA-DRB5, SYT11, STK39, NSF, MAPT, RIT2, LRRK2, ACMSD, GAK, WNT3, DGKQ, HLA-DRA, SNCA
